Gene lists read by software from the paper's tables and supplementary files (Rummagene). Names were converted to human gene symbols, whatever the organism studied; row order is not kept.

Genes (9): BBS1 MKKS TTC8 BBS9 BBS2 BBS4 BBS7 BBS5 ARL6
Column: 44320_2024_68_MOESM1_ESM.pdf-4-Name

Paper: PMC11535334
